Gene lists read by software from the paper's tables and supplementary files (Rummagene). Names were converted to human gene symbols, whatever the organism studied; row order is not kept.

Genes (968): AAK1 AASDH ABCA1 ABCA3 ABCA8 ABCA9 ABCB1 ABCB6 ABCC1 ABCC10 ABCC8 ABHD2 ABHD3 ABHD8 ABL2 ABR ACACB ACAD10 ACADVL ACAP2 ACKR1 ACOT11 ACOX3 ACSBG1 ACSF2 ACSF3 ACSL6 ACSM5 ACVR2A ADAM15 ADAM17 ADAM23 ADAMTS9 ADCK5 ADCY10 ADH7 ADRB1 ADSS1 AEBP1 AFF2 AGRN AIFM3 AKAP11 AKAP17A ALDH1L1 ALS2CL AMD1 AMY2B ANK3 ANKHD1 ANKRD10 ANLN ANO6 AP1S1 APBA3 APPL1 ARAP1 ARAP3 ARC ARF3 ARFGEF2 ARGLU1 ARHGAP17 ARHGAP33 ARHGEF1 ARID4A ARL4D ARNT ASAH1 ASAP2 ASNSD1 ASPA ASPNAT ASRGL1 ASS1 ASTN2 ATF4 ATF7 ATF7IP ATG2B ATL3 ATM ATOSA ATP2B3 ATP8A1 ATP8A2 ATP8B2 ATP9A ATRN ATXN2L AVPI1 B2M B3GAT3 BAIAP3 BANP BBOX1 BBS12 BBS7 BCAN BCLAF1 BCLAF3 BEST1 BEX4 BGN BIRC6 BLOC1S4 BLTP1 BLTP3A BMP1 BMP2K BRAF BRAP BRAT1 BRD3 BRD8 BSN BTG1 BUB1 BUD13 C10orf90 C19orf53 C1QA C1QB C1orf198 C1orf35 C2CD4C C4B CA11 CA4 CABLES1 CACNA1D CACNA2D1 CAD CALB1 CALB2 CALCB CALM3 CAMK2N1 CAMK2N2 CAPN10 CARHSP1 CARMIL3 CAST CBR3 CC2D1B CC2D2A CCDC66 CCL27 CCNDBP1 CCNG2 CCNL1 CCNL2 CD2AP CDAN1 CDC42EP3 CDH6 CDK5R1 CDKL5 CELSR2 CENPV CEP112 CEP192 CEP295 CEP43 CEP63 CEP68 CEP78 CEP89 CEP97 CERCAM CES1 CETP CHCHD3 CHD6 CHD9 CHI3L1 CHLSN CHRD CHRM4 CHRNB1 CHRNB2 CHUK CIART CILP CIZ1 CLASRP CLCN2 CLCN7 CLDN10 CLK1 CLK4 CLMN CLN5 CLTCL1 CNIH2 CNTN2 CNTNAP2 CNTNAP4 COASY COBLL1 COL11A2 COL16A1 COL1A1 COL4A1 COL4A2 COL5A1 COL5A3 COL6A1 COL6A2 COL9A3 COMP CORO6 CPLANE1 CRABP2 CREBZF CRY1 CTU2 CTXN1 CUL9 CYFIP2 CYGB CYP46A1 CYP7B1 DACT3 DARS2 DCAF7 DCLK3 DDI2 DDX21 DDX3X DDX46 DDX5 DDX50 DENND4C DENND6A DGKA DHRS11 DHX34 DHX37 DIP2A DIS3 DISP2 DLGAP3 DMTF1 DNAJB14 DNM3 DNMBP DOCK10 DOCK7 DOCK9 DOT1L DPY19L1 DPYSL3 DRC4 DST DSTYK DTNBP1 DUSP1 DUSP6 DYNC1H1 DYNC2I1 DYNC2I2 DYRK2 DYRK3 ECE1 ECRG4 EDC4 EDIL3 EDRF1 EED EEIG2 EFCAB6 EFEMP1 EFNA3 EFNB3 EGR1 EGR4 EHD4 EIF2B2 ELN EMC1 EME2 EML4 ENG ENPP2 ENTR1 EPHA5 ERBIN ERCC6L2 ESS2 ESYT1 ETNK1 F13A1 FABP7 FAM135B FAM169A FAM221A FAM234B FAM76B FANCA FANCM FARP2 FBF1 FBLN2 FBXL17 FBXL6 FBXO21 FBXO44 FBXO46 FBXW7 FCHO2 FEM1B FES FIRRM FIS1 FKBP3 FLNA FLNB FLOT1 FLT3 FN1 FNBP1L FNBP4 FNDC9 FOXJ3 FOXN3 FOXP1 FRMD5 FRY FTO G2E3 GAA GAB1 GAB2 GABPA GABRQ GBP6 GDA GDPD5 GFAP GFUS GGCX GHDC GIT2 GJB6 GLDC GLS GLT1D1 GNB4 GNG12 GP1BB GPCPD1 GPR155 GPR26 GPRASP3 GPRIN1 GRID2 GRIK3 GRIN1 GRIN2B GRIN3A GSTM1 GSTM5 H1-2 HABP4 HAP1 HAPLN2 HAPLN4 HBA2 HBB HCFC1 HDAC5 HEATR3 HEATR5A HEBP2 HECTD3 HECW2 HERC2 HIBCH HIP1 HLCS HMGCL HMGCR HOOK1 HPCAL1 HPD HPS3 HR HRAS HS3ST4 HS6ST2 HSF4 HSPA13 HSPA1B HSPA2 HSPB1 HUWE1 IBA57 IER5 IFT172 IFT20 IFT27 IKBKB IL11RA IL12RB2 IMPACT INF2 ING4 INKA2 INSIG1 INTS13 IPO4 IQGAP1 IRS2 ITGA7 ITGAM ITGB1BP1 ITGB4 ITGBL1 ITPKA ITPKB ITPR2 JARID2 JMJD1C KCNA6 KCNB1 KCNC2 KCNH4 KCNJ13 KCNJ16 KCNMA1 KCNV1 KIAA0586 KIDINS220 KIF13A KIF1B KIF3B KIFC2 KIN KIT KLHDC10 KLHL21 KLHL26 KLK6 KRT10 L1CAM LAMA2 LAMA5 LAMC1 LCAT LDLR LENG8 LHFPL4 LHPP LIG4 LIN7C LINS1 LIX1 LMBRD2 LRATD1 LRP1 LRRC45 LRRK2 LRRTM4 LSM4 LSR LTAP1 LUC7L LYPD1 LZTS1 MACF1 MALT1 MAN2C1 MAP1B MAP3K14 MAP4K2 MAP7 MAP7D3 MAPK11 MAPK12 MAST1 MAST4 MAT2A MCAM MDM4 MED22 MEF2C MEGF8 METTL14 MEX3C MGAT5 MIA3 MID1IP1 MID2 MLLT10 MORN4 MPST MPZL1 MRC2 MRGBP MRNIP MROH1 MRPL46 MRPS18A MRPS5 MRS2 MTFP1 MTR MUS81 MVD MX1 MYG1 MYH6 MYO1D MYO5B MYO9B MYOF MYRF MYSM1 NAB2 NACAD NADSYN1 NALCN NAMPT NBEA NCAM1 NCDN NCOR2 NDOR1 NDST2 NDUFAF8 NECAB2 NEGR1 NELL1 NES NEURL1 NEURL1B NF1 NFASC NFAT5 NFE2L3 NIPA1 NKTR NME3 NNAT NOL4 NOTCH1 NPAT NPHP1 NPTX2 NQO2 NR1H3 NR2F6 NR3C2 NR4A1 NRIP3 NSMCE4A NSUN5 NTRK3 NTSR2 NUDC NUFIP2 NUP58 NXF1 ODR4 OGN OGT OPALIN ORC5 OSBPL11 OTUD7B P3H1 PACS1 PAN2 PAN3 PAPLN PAQR6 PASK PCDH8 PCDH9 PCDHAC2 PCDHGA7 PCDHGC4 PCLO PCSK2 PDCD4 PDCD6IP PDE1A PDE1B PDE8A PDGFRB PDLIM1 PDXP PDZD4 PDZRN3 PER1 PER3 PEX1 PEX5L PFKFB2 PGAP2 PGM2L1 PHF12 PHKG1 PHLDB1 PIEZO1 PIGP PIK3C2B PIKFYVE PJA2 PKD2 PKIG PLA1A PLCB2 PLCL1 PLEKHA5 PLEKHB1 PLEKHG1 PLEKHG3 PLEKHH1 PLSCR3 PLTP PLXNA3 PLXNB2 PLXNB3 PMP2 PMPCA PNCK PNISR PNKP PNPT1 PNRC1 POLQ POLR3B POM121C POMGNT2 POP4 PPIP5K2 PPM1H PPM1L PPP1R9A PPP2R3A PPP4R1 PRDX6 PRKCE PRKCG PRKDC PROCA1 PRODH PRP4K PRPF39 PRPF40B PRPF8 PRPS2 PRR14L PRRC2C PSMC5 PSME4 PSMG4 PTGDS PTK2B PTK7 PTPN1 PTPRB PTPRD PTPRU PUM3 PXDN PXN RAD50 RALGAPA1 RALGDS RAPH1 RASA2 RASAL2 RASD1 RASGEF1B RASIP1 RASL11A RBM3 RBM33 RBM6 RBPJ RDM1 RECQL5 RELN REV3L RFX4 RGCC RGL2 RGP1 RGS11 RGS2 RGS20 RHOT2 RIC1 RICTOR RIMKLB RIN2 RLIM RNASE1 RND1 RND2 RND3 RNF207 RNF31 ROBO4 RPAIN RPE65 RPL7L1 RPRM RPS6KB2 RPS6KL1 RSPH1 RTEL1 RTTN S100A1 S100A6 SANBR SASH1 SAT1 SATB2 SAXO5 SBF2 SBNO2 SCAMP5 SCN1A SCN3A SCN8A SCRN1 SCUBE1 SDF2L1 SEC24A SECISBP2L SEMA3E SEMA4G SEMA6A SERP2 SERPINH1 SETX SEZ6 SFI1 SFSWAP SHC1 SHF SIPA1 SIRT3 SLC10A3 SLC11A2 SLC12A2 SLC12A4 SLC13A3 SLC16A1 SLC22A8 SLC24A2 SLC25A10 SLC25A18 SLC25A36 SLC26A11 SLC26A6 SLC2A12 SLC35F1 SLC38A3 SLC38A5 SLC39A12 SLC43A3 SLC44A1 SLC49A4 SLC4A10 SLC4A2 SLC4A4 SLC5A11 SLC5A6 SLC6A12 SLC6A17 SLC6A6 SLC75A1 SLC7A11 SLC8A1 SLC8A3 SLC9A1 SLCO1A2 SLCO3A1 SLIT1 SLIT2 SLK SMARCAD1 SMC5 SMG6 SMOC1 SMOX SMPD2 SNAPC4 SNTA1 SNX29 SNX30 SON SORCS1 SOS1 SOWAHA SP100 SPATS2 SPEF1 SPG11 SPICE1 SPOCK1 SPON1 SPOP SPP1 SPPL2B SPRY4 SPRYD3 SPTY2D1 SREBF1 SREK1 SRGAP1 SRRM1 SRRM2 SRRT SRSF11 SRSF5 SRSF6 STAB1 STAT2 STIP1 STK36 STRN STX16 STX2 STXBP3 STXBP5 STXBP5L SUCO SYNE1 SYT1 SYT17 SYT6 SZT2 TACC3 TADA1 TAF13 TAFA1 TAMALIN TANC1 TANC2 TARBP2 TASOR TBC1D30 TBCEL TBL3 TDP2 TEDC2 TENM4 TENT2 TFRC THAP3 THBS4 THOC5 TIA1 TIE1 TIMCC TIMP2 TJAP1 TLE2 TLN1 TLR2 TLR4 TMC6 TMEM120A TMEM131 TMEM158 TMEM161B TMEM181 TMEM43 TMTC2 TNS1 TNS2 TOX TOX2 TP53I11 TRABD TRIM35 TRPM3 TRPM7 TRPT1 TSC22D3 TSHZ3 TSPAN15 TTC14 TTC21A TTC39C TTLL1 TTLL3 TTLL7 TTR TUBA8 TUBGCP6 TUT4 TXNIP TYK2 TYW3 UACA UBA6 UBE2J1 UBR4 UBR5 UCP2 UGGT2 UNC13C UPB1 UROS USP22 USP24 USP53 USP9X UTP11 UVSSA VAMP3 VEZF1 VGF VIPAS39 VPS13C VPS13D VSTM2L VTN VWA5A VWA5B2 VWA8 VWF WDFY3 WDR35 WDR55 WDR7 WDR81 WDR90 WFDC2 WFIKKN1 WFS1 WNK1 WRN WSB1 XRN1 YIF1A ZBED1 ZBED5 ZDBF2 ZDHHC20 ZDHHC4 ZFC3H1 ZFP41 ZFPM2 ZFYVE16 ZNF282 ZNF292 ZNF318 ZNF451 ZNF512B ZNF536 ZNF576 ZNF584 ZNF646 ZNF668 ZNF76 ZNF829 ZRANB2 ZSWIM6 ZXDB ZZEF1
Column: pone.0058427.s002.xls-A_Cerebral_Cortex-Name
Caption: correct for multiple comparisons [72]. P-values resulting from these pair-wise comparisons are listed in **Table S2**  Pairwise comparisons of all differentially expressed genes. This table provides the p-values for each pairwise comparison of the differentially expressed genes listed in Table S1 that show at least one significant difference between collection points for cerebral cortex (sheet A) and hypothalamus (sheet B). The p-value cutoffs for significance (FDR<0.05) for all pairwise comparisons are provided in Table S3. APR: April collection point; C: cerebral cortex; FDR: false discovery rate; H: hypothalamus; IBA: Interbout arousal collection point; OCT: October collection point; TOR: Torpor collection point.(XLS)  Click here for additional data file

Genes (869): ABCA8 ABCD3 ABHD10 ABHD8 ABRAXAS2 ACAN ACE ACSBG1 ACSF2 ACSL4 ACSL6 ACSM5 ADGRV1 ADK ADO AGRN AGRP AGT AIFM3 AJM1 AK4 AKAP11 AKAP17A AKR1C1 AKT1S1 ALDH1L1 ALDH3B1 ALDH6A1 ALG5 AMD1 AMN1 ANKRD28 ANKRD34A ANO6 ANO8 ANP32E ANTKMT ANXA1 AOPEP AP4E1 APBA3 APC2 APOE AQR ARHGAP12 ARHGAP18 ARHGAP29 ARHGDIG ARHGEF1 ARMH4 ASB3 ASCC3 ASH2L ASMTL ATL3 ATM ATOSA AVL9 AVP AVPI1 B2M B4GALNT4 B4GALT3 BAIAP2 BANP BBS1 BBS5 BCAM BCAN BCAP29 BCAT2 BCDIN3D BCL6 BEX4 BICRA BLOC1S4 BLTP3B BMAL1 BMP2K BOLA1 BRAP BRD3 BRWD3 BST1 BTF3L4 BTG1 BZW1 C11orf96 C1QA C1QB C1QC C1QTNF4 C1orf122 C1orf35 C2CD4C C2orf80 CA12 CA5B CAB39L CABCOCO1 CACNG7 CACTIN CAMK2N2 CAND2 CAPN7 CAPS CARD10 CARHSP1 CBL CBX7 CC2D1A CCDC120 CCDC15 CCDC183 CCDC62 CCDC85B CCDC86 CCDC88A CCDC88C CCDC93 CCL27 CCNC CCNG2 CCT6B CD44 CD63 CDC42EP1 CDH22 CDHR1 CDK5R2 CDK7 CDR2 CEP112 CEP126 CEP41 CEP63 CFH CHD2 CHGA CHI3L1 CHORDC1 CHRNB1 CHST2 CHST8 CIART CITED2 CKB CLASP2 CLDN12 CLIC6 CLIP4 CLK1 CLK4 CNNM4 CNPY4 COL11A1 COL11A2 COL15A1 COL16A1 COL27A1 COL2A1 COL4A1 COL5A1 COL9A3 COLGALT1 COX7A1 CP CPLX4 CRABP1 CRNKL1 CROCC CRYM CSPG4 CTTNBP2NL CTXN1 CWC22 CYRIB DACT3 DBP DDN DDX18 DDX21 DEDD2 DEXI DHFR DHRS7 DIS3L DLGAP3 DMPK DMXL2 DNLZ DOCK8 DOHH DPY19L1 DPY19L4 DRC3 DUSP1 DUSP4 DUSP7 DVL1 DYNC2I2 DYRK1B EAPP EBAG9 EBF4 ECE1 ECE2 ECEL1 ECI2 EDEM1 EDEM3 EEFSEC EEIG2 EFCC1 EFHC1 EFNA3 EHBP1L1 EIF4E ELL ELN EME2 EMID1 EML5 ENG ENOPH1 ENTPD2 EPC2 EPG5 EPM2AIP1 ERBIN ERC1 ERCC6 ERCC6L2 ERF ERLIN1 ERMARD ESRRA ESS2 ETV5 EXOC1 FABP4 FABP5 FAM107A FAM169A FAM171A2 FAM181B FAM222A FAM222B FBRSL1 FBXL14 FBXL19 FBXO30 FBXO46 FERMT2 FERRY3 FIS1 FMO5 FRAT1 FRG1 FUZ FXYD1 FZD9 GABRB1 GAL GAL3ST3 GAREM1 GBE1 GEMIN2 GET1 GFRA1 GIT2 GJC2 GLE1 GLMN GNPDA1 GOLM2 GP1BB GPAM GPATCH1 GPC1 GPR17 GPR173 GPRC5C GRAMD2B GRIN2B GRIN3B GRIP2 GSG1L GTF2H1 GTF2H3 GTF3C3 GTPBP2 GTPBP6 H1-2 H2AX HAPLN2 HAPLN4 HAUS1 HCFC2 HCN2 HDAC4 HDAC5 HEATR6 HERC3 HGH1 HIGD1A HLA-G HMGCS1 HOOK2 HPD HR HSD11B1L HSF4 HSPA13 IBTK ID2 ID3 ID4 IDI1 IFITM10 IFNAR1 IFT81 IFT88 IGFBP4 IGLON5 IGSF1 IGSF21 IL34 IL6R IL6ST INF2 INO80 INSIG1 INTS13 INTS2 IQGAP1 IREB2 IRF2 IRF2BP1 IRF2BPL ISLR2 ITGAE ITGAM ITPR2 JAG2 JOSD2 JUN JUND KATNIP KBTBD11 KCNC4 KCNIP4 KCNJ4 KCNN2 KCTD15 KDR KIAA1755 KIF26A KIF5B KIFC2 KIZ KLF10 KLF13 KLF15 KLHDC10 KLHL21 KLHL24 KLHL26 KLHL36 KRABD3 KRT77 LAMA5 LAMC3 LAMP2 LDHA LDLR LEMD2 LETMD1 LGI4 LIAS LIG4 LIMK2 LINGO2 LINS1 LITAF LMBRD2 LRATD1 LRFN1 LRFN3 LRFN4 LRIF1 LRP12 LRPPRC LRRC4B LRRC57 LRRC8C LSG1 LSS LY6H LY9 LYPD1 MACROD1 MAFG MAP1B MAP1S MAP3K10 MAP4K2 MAP4K3 MAP9 MAPKAPK5 MARCKS MCCC2 MCUB ME1 ME2 MED13 MED6 MEF2D MEST METRN MEX3C MEX3D MFSD12 MGAT5B MGLL MIA3 MICALL1 MID1IP1 MIDN MKNK1 MKNK2 MLC1 MMADHC MMP15 MMP17 MNAT1 MOCS2 MON1A MPPE1 MPPED1 MPST MRI1 MRPL1 MRPL22 MRPL34 MRPL39 MRPL54 MRPS34 MRPS35 MTA3 MTHFD2 MVD MYH7 MYSM1 NAA38 NAB2 NAMPT NAPRT NAT14 NBEA NBN NCOA2 NDUFAF8 NECTIN3 NEK1 NES NFE2L3 NFIC NGEF NGLY1 NKX2-1 NLN NME3 NOTCH1 NOTCH3 NOTUM NOVA1 NOVA2 NPAT NPM1 NPY NR2F1 NR2F6 NR3C2 NRIP3 NSDHL NT5C3A NT5DC3 NTSR2 NUDT5 NUFIP2 NUP155 NUP58 NWD1 NXF1 OBSCN ODAD4 ODR4 OPA1 OPLAH ORAI1 ORC2 OSBPL8 P2RX6 PABPN1 PACSIN3 PALM PAN3 PANX2 PAQR3 PAQR6 PARN PCDHGC4 PCDHGC5 PCNP PCSK1N PCYOX1L PDE1A PDIA2 PDK4 PDXP PDZRN4 PENK PEX5L PGAP1 PGM2 PGM2L1 PHF23 PIGB PIGK PIM3 PIR PITPNM3 PITX2 PLA1A PLAAT3 PLCG2 PLCXD3 PLEKHB1 PLEKHG1 PLEKHG3 PLEKHO2 PLIN3 PLOD2 PLPPR3 PLS3 PMEPA1 PMPCB PNMA5 PNRC1 PODXL2 POGK POMP POP7 POT1 PPIL4 PPP1R17 PPP1R1B PPP2R3A PPP3CC PPP4R2 PPP4R4 PPTC7 PRDM15 PRKD3 PRKDC PRMT3 PRR5 PRR7 PRRT1 PTBP2 PTCH1 PTGER1 PTP4A1 PYGM QSER1 RAB40C RABEP2 RAD50 RAI1 RALGAPA2 RAMP1 RAPH1 RARS1 RASA2 RASAL1 RASD1 RASD2 RASSF1 RBIS RBM14 RBM14-RBM4 RBM3 RBM4B RBP1 RC3H2 RECQL4 REEP6 RFX1 RGCC RGMA RGS11 RGS2 RHBDL1 RHPN1 RIMOC1 RIOK1 RIOK3 RIT1 RLF RLIM RMDN1 RMND1 RNASE1 RND2 RNF166 RNF208 RNF216 ROCK2 RPAP3 RPRM RPS6KL1 RRAGC RRP8 RRS1 RSL24D1 RSRP1 RUNDC3B RYR1 S100A1 SACK1H SAMD1 SAMD11 SAR1B SBK1 SBNO1 SCAF8 SCAND1 SCN1A SCN7A SCRIB SCYL2 SDSL SECISBP2L SELPLG SEMA4C SEMA6B SEMA6D SERPINB9 SERPINH1 SETD1B SGTB SH2B2 SH2D3C SH3BP5L SHANK1 SHANK3 SHC2 SHISAL1 SHROOM1 SIK1 SIPA1 SLC12A2 SLC15A2 SLC16A1 SLC22A5 SLC25A18 SLC25A29 SLC25A46 SLC25A51 SLC25A6 SLC2A1 SLC2A4RG SLC33A2 SLC35A5 SLC36A4 SLC37A3 SLC39A12 SLC39A6 SLC41A2 SLC43A2 SLC49A4 SLC66A1 SLC6A11 SLC6A15 SLK SMARCAD1 SMC5 SMIM14 SMIM19 SMO SNX13 SNX21 SNX30 SNX4 SNX6 SORBS2 SORCS2 SOWAHA SOX8 SPAG5 SPARC SPATA13 SPATA2 SPDYA SPHK2 SPIRE2 SPOUT1 SPPL2B SPRTN SREBF1 SRF SRGAP1 SRPK1 SRSF2 SRSF4 SRSF6 SSBP4 SSC5D SSH1 SST STAT3 STK4 STMN4 STON2 STRBP STRN STX2 SYNGR1 SYNGR3 SYNM TAF13 TAF1A TANGO6 TAOK1 TATDN1 TBC1D12 TBKBP1 TBX3 TERT TET2 TEX10 TFRC THAP11 THBS3 THNSL1 THNSL2 TIGD1 TJAP1 TLE2 TMED7 TMEM121 TMEM132A TMEM151B TMEM158 TMEM161A TMEM161B TMEM176A TMEM179 TMEM237 TMEM240 TMEM33 TMEM41B TMEM59L TMEM87B TMTC2 TNRC6B TOGARAM1 TOM1L1 TOP1 TP53I11 TPGS1 TRABD TRAF1 TRAPPC5 TRH TRIM66 TRIM72 TRIR TRNP1 TRPM5 TRPT1 TSC22D3 TSC22D4 TSLIG3C TSPAN15 TSPAN6 TSPO TTBK2 TTYH1 TTYH3 TUT7 TXNDC9 TXNIP TXNL4B UBAP1L UBR1 UBR5 UEVLD UNC5B USP12 USP16 USP32 USP37 USP38 USP8 UVSSA VASN VCAN VEGFB VEZT VGF VPS37D VSIR VSTM2L VWA1 VWA5A VWA5B2 VWA8 WASHC3 WASHC4 WDR12 WDR7 WFIKKN1 WNK3 XPO4 XPOT YIF1B YIPF6 ZBED1 ZBED4 ZBTB4 ZBTB46 ZBTB7A ZBTB7B ZC3H6 ZDBF2 ZDHHC19 ZDHHC20 ZFAND2A ZFHX2 ZFP36L1 ZFP36L2 ZFPM2 ZMYM1 ZNF197 ZNF276 ZNF277 ZNF281 ZNF282 ZNF341 ZNF385A ZNF423 ZNF441 ZNF444 ZNF467 ZNF549 ZNF579 ZNF580 ZNF646 ZNF653 ZNF664 ZNF696 ZNF717 ZNF787 ZSWIM5 ZSWIM6 ZXDB ZXDC
Column: pone.0058427.s002.xls-B_Hypothalamus-Name

Genes (1082): AAK1 AASDH ABCA1 ABCA3 ABCA8 ABCA9 ABCB1 ABCB6 ABCC1 ABCC10 ABCC8 ABHD2 ABHD3 ABHD8 ABL2 ABR ACAA2 ACACB ACAD10 ACADVL ACAP2 ACKR1 ACOT11 ACOT13 ACOX3 ACSBG1 ACSF2 ACSF3 ACSL6 ACSM5 ACVR2A ADAM15 ADAM17 ADAM23 ADAMTS9 ADCK5 ADCY10 ADH7 ADIPOR2 ADRB1 ADSS1 AEBP1 AFF2 AGRN AIFM3 AKAP11 AKAP17A ALDH1L1 ALDOC ALS2CL AMD1 AMY2B ANAPC11 ANK3 ANKHD1 ANKRD10 ANKRD13A ANKRD50 ANLN ANO6 AP1S1 APBA3 APPL1 ARAP1 ARAP3 ARC ARF3 ARFGEF2 ARGLU1 ARHGAP17 ARHGAP33 ARHGEF1 ARID4A ARID4B ARL4D ARNT ASAH1 ASAP2 ASNSD1 ASPA ASPNAT ASRGL1 ASS1 ASTN2 ATF4 ATF7 ATF7IP ATG2B ATL3 ATM ATOSA ATP2B3 ATP8A1 ATP8A2 ATP8B2 ATP9A ATRN ATXN2L AUTS2 AVPI1 B2M B3GAT3 B4GALT5 B4GALT6 BAIAP3 BANP BBOX1 BBS12 BBS7 BCAN BCLAF1 BCLAF3 BEST1 BEX4 BGN BIRC6 BLOC1S4 BLTP1 BLTP3A BMP1 BMP2K BRAF BRAP BRAT1 BRD3 BRD8 BSN BTG1 BUB1 BUD13 C10orf90 C19orf53 C1QA C1QB C1orf198 C1orf35 C2CD4C C4B CA11 CA4 CABLES1 CACNA1D CACNA2D1 CAD CALB1 CALB2 CALCB CALM3 CAMK2N1 CAMK2N2 CAPN10 CARHSP1 CARMIL3 CAST CBR3 CC2D1B CC2D2A CCDC66 CCL27 CCNDBP1 CCNG2 CCNL1 CCNL2 CCNQ CCSER2 CD2AP CDAN1 CDC42EP3 CDH6 CDK12 CDK5R1 CDKL5 CELSR2 CENPV CEP112 CEP192 CEP295 CEP43 CEP63 CEP68 CEP78 CEP89 CEP95 CEP97 CERCAM CES1 CETP CHCHD3 CHD6 CHD9 CHI3L1 CHLSN CHRD CHRM4 CHRNB1 CHRNB2 CHUK CIART CILP CIZ1 CLASRP CLCN2 CLCN7 CLDN10 CLK1 CLK4 CLMN CLN5 CLTCL1 CNIH2 CNTN2 CNTNAP2 CNTNAP4 COASY COBLL1 COL11A2 COL16A1 COL1A1 COL4A1 COL4A2 COL5A1 COL5A3 COL6A1 COL6A2 COL9A2 COL9A3 COMP CORO6 CPEB4 CPLANE1 CRABP2 CREBZF CRY1 CRYZ CSRP2 CTU2 CTXN1 CUL9 CYFIP2 CYGB CYP46A1 CYP7B1 DACT3 DARS2 DCAF7 DCLK3 DDI2 DDX21 DDX3X DDX46 DDX5 DDX50 DENND4C DENND6A DGKA DHRS11 DHX34 DHX37 DIP2A DIS3 DISP2 DLGAP3 DMTF1 DNAJB14 DNM3 DNMBP DOCK10 DOCK7 DOCK9 DOT1L DPM2 DPY19L1 DPYSL3 DRC4 DST DSTYK DTNBP1 DUSP1 DUSP6 DYNC1H1 DYNC2I1 DYNC2I2 DYRK1A DYRK2 DYRK3 ECE1 ECRG4 EDC4 EDIL3 EDRF1 EED EEIG2 EFCAB6 EFEMP1 EFNA3 EFNB3 EGR1 EGR4 EHD4 EIF2B2 ELN EMC1 EME2 EML4 ENG ENPP2 ENTR1 ENY2 EPHA5 ERBIN ERCC6L2 ESS2 ESYT1 ETFB ETFRF1 ETNK1 F13A1 FABP7 FAM135B FAM169A FAM221A FAM234B FAM76B FANCA FANCM FARP2 FBF1 FBLN2 FBXL17 FBXL6 FBXO21 FBXO44 FBXO46 FBXW7 FCHO2 FEM1B FES FIRRM FIS1 FKBP3 FLNA FLNB FLOT1 FLT3 FN1 FNBP1L FNBP4 FNDC9 FOXJ3 FOXN3 FOXP1 FRMD5 FRY FTO G2E3 GAA GAB1 GAB2 GABPA GABRB3 GABRQ GAS2L1 GATD3 GBP6 GDA GDPD5 GFAP GFUS GGCX GHDC GIT2 GJB6 GLDC GLG1 GLS GLT1D1 GNAQ GNB4 GNE GNG12 GP1BB GPCPD1 GPR155 GPR26 GPRASP3 GPRIN1 GRID2 GRIK3 GRIN1 GRIN2B GRIN3A GSTM1 GSTM5 H1-2 H2BC15 HABP4 HAP1 HAPLN2 HAPLN4 HBA2 HBB HCFC1 HDAC5 HEATR3 HEATR5A HEBP2 HECA HECTD3 HECW2 HERC2 HIBCH HIGD2A HIP1 HIVEP2 HLCS HMGCL HMGCR HMGN1 HOOK1 HPCAL1 HPD HPS3 HR HRAS HS2ST1 HS3ST4 HS6ST2 HSD17B10 HSD17B8 HSF4 HSPA13 HSPA1B HSPA2 HSPB1 HUWE1 IBA57 IER5 IFT172 IFT20 IFT27 IKBKB IL11RA IL12RB2 IMPACT INF2 ING4 INKA2 INSIG1 INTS13 IPO4 IQCJ-SCHIP1 IQGAP1 IRGQ IRS2 ITGA7 ITGAM ITGB1BP1 ITGB4 ITGBL1 ITPA ITPKA ITPKB ITPR2 JARID2 JMJD1C KCNA6 KCNB1 KCNC2 KCNH4 KCNJ13 KCNJ16 KCNK4 KCNMA1 KCNV1 KCTD20 KIAA0586 KIDINS220 KIF13A KIF1B KIF3B KIFC2 KIN KIT KLHDC10 KLHL21 KLHL26 KLK6 KRT10 L1CAM LAMA2 LAMA5 LAMC1 LCAT LDLR LENG8 LHFPL4 LHPP LIAT1 LIG4 LIN7C LINS1 LIX1 LMBRD2 LMOD1 LRATD1 LRP1 LRRC45 LRRK2 LRRTM4 LSM4 LSR LTAP1 LUC7L LYPD1 LYRM4 LZTS1 MACF1 MALT1 MAN2C1 MAP1B MAP3K14 MAP4K2 MAP7 MAP7D3 MAPK11 MAPK12 MARCHF6 MARCHF7 MAST1 MAST4 MAT2A MCAM MDM4 MED22 MEF2A MEF2C MEGF8 METTL14 MEX3C MFSD6 MGAT5 MIA3 MIB1 MID1IP1 MID2 MLLT10 MNT MORN4 MPST MPZL1 MRC2 MRGBP MRM3 MRNIP MROH1 MRPL46 MRPS11 MRPS18A MRPS33 MRPS5 MRS2 MTARC1 MTFP1 MTR MUS81 MVD MX1 MYG1 MYH6 MYO1D MYO5B MYO9B MYOF MYRF MYSM1 NAB2 NABP2 NACAD NADSYN1 NALCN NAMPT NBEA NBL1 NCAM1 NCDN NCOR2 NDOR1 NDST2 NDUFAF8 NECAB2 NEGR1 NELL1 NES NEURL1 NEURL1B NF1 NFASC NFAT5 NFE2L3 NIF3L1 NIPA1 NKTR NME3 NNAT NOL4 NOTCH1 NPAT NPHP1 NPTX2 NQO2 NR1H3 NR2F6 NR3C2 NR4A1 NRGN NRIP3 NSMCE4A NSUN5 NSUN6 NTRK3 NTSR2 NUDC NUFIP2 NUP58 NXF1 OARD1 ODR4 OGN OGT OPALIN ORC5 OSBPL11 OTUD7B P3H1 PACS1 PAN2 PAN3 PAPLN PAQR6 PASK PCDH7 PCDH8 PCDH9 PCDHAC2 PCDHGA7 PCDHGC4 PCF11 PCGF1 PCLO PCSK2 PDCD4 PDCD6IP PDE1A PDE1B PDE8A PDGFRB PDLIM1 PDXP PDZD4 PDZRN3 PER1 PER3 PEX1 PEX5L PFDN5 PFKFB2 PGAP2 PGM2L1 PHF12 PHKG1 PHLDB1 PIEZO1 PIGP PIK3C2B PIKFYVE PJA2 PKD2 PKIG PLA1A PLAAT1 PLCB1 PLCB2 PLCL1 PLEKHA5 PLEKHB1 PLEKHG1 PLEKHG3 PLEKHH1 PLSCR3 PLTP PLXNA3 PLXNB2 PLXNB3 PMP2 PMPCA PNCK PNISR PNKP PNPT1 PNRC1 POLQ POLR3B POM121C POMGNT2 POP4 PPIP5K2 PPM1H PPM1L PPP1R9A PPP2R3A PPP4R1 PRDX6 PREPL PRKACB PRKCE PRKCG PRKCZ PRKDC PROCA1 PRODH PRP4K PRPF39 PRPF40B PRPF8 PRPS2 PRR14L PRRC2C PSMC5 PSME4 PSMG2 PSMG4 PTGDS PTK2B PTK7 PTPN1 PTPN4 PTPRB PTPRD PTPRU PUM3 PXDN PXN QRICH1 RAD50 RALGAPA1 RALGDS RAPH1 RASA2 RASAL2 RASD1 RASGEF1B RASIP1 RASL11A RBM3 RBM33 RBM6 RBPJ RCOR3 RDM1 RECQL5 RELN REV3L RFX4 RFX7 RGCC RGL2 RGP1 RGS10 RGS11 RGS2 RGS20 RHOT2 RIC1 RICTOR RIMKLB RIN2 RLIM RNASE1 RND1 RND2 RND3 RNF207 RNF31 RNF38 ROBO2 ROBO4 RPAIN RPE65 RPL7L1 RPRM RPS10 RPS6KB2 RPS6KL1 RSPH1 RTEL1 RTTN S100A1 S100A6 SANBR SASH1 SAT1 SATB2 SAXO5 SBF2 SBNO2 SCAMP5 SCN1A SCN1B SCN3A SCN8A SCRN1 SCUBE1 SDF2L1 SEC24A SECISBP2L SEMA3E SEMA4G SEMA6A SERGEF SERP2 SERPINH1 SETX SEZ6 SEZ6L SFI1 SFSWAP SHC1 SHF SIPA1 SIRT3 SKIL SLC10A3 SLC11A2 SLC12A2 SLC12A4 SLC13A3 SLC16A1 SLC22A8 SLC24A2 SLC25A10 SLC25A18 SLC25A36 SLC26A11 SLC26A6 SLC2A12 SLC2A13 SLC35F1 SLC38A3 SLC38A5 SLC39A12 SLC43A3 SLC44A1 SLC49A4 SLC4A10 SLC4A2 SLC4A4 SLC5A11 SLC5A6 SLC6A12 SLC6A17 SLC6A6 SLC75A1 SLC7A11 SLC7A8 SLC8A1 SLC8A3 SLC9A1 SLCO1A2 SLCO3A1 SLIT1 SLIT2 SLITRK4 SLK SMARCAD1 SMC5 SMG6 SMOC1 SMOX SMPD2 SNAPC4 SNTA1 SNX29 SNX30 SON SORCS1 SOS1 SOWAHA SP100 SPATS2 SPEF1 SPG11 SPICE1 SPOCK1 SPON1 SPOP SPP1 SPPL2B SPRY4 SPRYD3 SPTY2D1 SREBF1 SREK1 SRGAP1 SRRM1 SRRM2 SRRT SRSF11 SRSF5 SRSF6 STAB1 STAT2 STIP1 STK36 STRN STX16 STX18 STX2 STXBP3 STXBP5 STXBP5L SUCO SYNE1 SYT1 SYT17 SYT6 SZT2 TACC3 TADA1 TAF12 TAF13 TAFA1 TAMALIN TANC1 TANC2 TARBP2 TASOR TBC1D30 TBCEL TBL3 TCF3 TDP2 TEDC2 TELO2 TENM4 TENT2 TFRC THAP3 THBS4 THOC5 TIA1 TIE1 TIMCC TIMM44 TIMM8B TIMP2 TJAP1 TLE2 TLN1 TLR2 TLR4 TMC6 TMEM120A TMEM131 TMEM141 TMEM158 TMEM161B TMEM181 TMEM245 TMEM43 TMTC2 TMX3 TNS1 TNS2 TOMM6 TOMM7 TOX TOX2 TP53I11 TPRKB TRABD TRANK1 TRIM35 TRPM3 TRPM7 TRPT1 TSC22D3 TSHZ3 TSPAN15 TSPYL4 TTC14 TTC21A TTC3 TTC39C TTC9B TTLL1 TTLL3 TTLL7 TTR TUBA8 TUBGCP6 TUT4 TXNIP TYK2 TYW2 TYW3 UACA UBA6 UBE2J1 UBR4 UBR5 UCP2 UFL1 UGGT2 UNC13C UPB1 UROS USP21 USP22 USP24 USP53 USP9X UTP11 UVSSA VAMP3 VEZF1 VGF VIPAS39 VPS13C VPS13D VSTM2L VTN VWA5A VWA5B2 VWA8 VWF WASL WDFY3 WDR35 WDR55 WDR7 WDR81 WDR90 WFDC2 WFIKKN1 WFS1 WNK1 WRN WSB1 XRN1 YIF1A ZBED1 ZBED5 ZDBF2 ZDHHC20 ZDHHC4 ZFC3H1 ZFP41 ZFPM2 ZFYVE16 ZFYVE19 ZFYVE21 ZMYM5 ZNF282 ZNF292 ZNF318 ZNF331 ZNF436 ZNF451 ZNF512B ZNF536 ZNF576 ZNF584 ZNF646 ZNF668 ZNF711 ZNF76 ZNF829 ZNHIT1 ZRANB2 ZSWIM6 ZXDB ZZEF1
Column: pone.0058427.s001.xls-Cortex_a-a_Cortex
Caption: the most abundant transcripts are also differentially expressed (FDR<0.05) over the four collection points (**Table S1**)  Differentially expressed genes. Table provides the mean (n = 3) and standard error for each of the four collection points of all genes that are differentially expressed in cerebral cortex (sheet A) and hypothalamus (sheet B). The p-value generated from the DESeq analysis of deviance is also provided for each gene. A gene was considered differentially expressed and included in this table if at least one collection point had at least 100 total counts, there was at least a 50% change between the collection points with the highest and lowest counts, and the FDR was less than 0.05. The p-value cutoffs for significance (FDR<0.05) obtained from the Benjamini-Hochberg method were 0.028 for cerebral cortex and 0.039 for hypothalamus. Fold changes were calculated relative to the April time point. Gene names listed are the official HGNC designations. APR: April collection point; C: cerebral cortex; FC: fold change; FDR: false discovery rate; H: hypothalamus; IBA: Interbout arousal collection point; OCT: October collection point; TOR: Torpor collection point; SE: standard error.(XLS)  Click here for additional data file

Genes (1060): ABCA7 ABCA8 ABCD3 ABHD10 ABHD8 ABRAXAS2 ACAN ACE ACSBG1 ACSF2 ACSL4 ACSL6 ACSM5 ACSS2 ADGRV1 ADI1 ADK ADO AGRN AGRP AGT AIFM3 AJM1 AK4 AKAP11 AKAP17A AKR1C1 AKT1S1 ALDH1L1 ALDH3A2 ALDH3B1 ALDH6A1 ALG2 ALG5 ALG6 ALG8 ALKBH1 ALKBH6 AMD1 AMN1 ANKRD28 ANKRD34A ANKRD44 ANO10 ANO5 ANO6 ANO8 ANP32E ANTKMT ANXA1 AOPEP AP4E1 APBA3 APC2 APOE AQR ARHGAP12 ARHGAP18 ARHGAP29 ARHGDIG ARHGEF1 ARID5B ARMH4 ARPC1B ARSL ASAP1 ASB3 ASCC3 ASH2L ASMTL ATL3 ATM ATOSA ATP5MF-PTCD1 AVL9 AVP AVPI1 B2M B4GALNT4 B4GALT3 B4GALT7 BAIAP2 BANP BBS1 BBS5 BBS9 BCAM BCAN BCAP29 BCAT2 BCDIN3D BCL6 BEX4 BHLHE40 BICRA BLOC1S4 BLTP3B BMAL1 BMP2K BOLA1 BRAP BRD3 BRWD3 BST1 BTBD17 BTF3L4 BTG1 BZW1 C11orf96 C1QA C1QB C1QC C1QL3 C1QTNF4 C1orf122 C1orf35 C2CD4C C2orf80 C6orf89 CA12 CA2 CA5B CAB39L CABCOCO1 CACNG7 CACTIN CAMK2N2 CAMKK2 CAND2 CAPN7 CAPS CARD10 CARHSP1 CARTPT CBL CBLN4 CBX7 CC2D1A CCDC120 CCDC15 CCDC183 CCDC34 CCDC62 CCDC85B CCDC86 CCDC88A CCDC88C CCDC93 CCK CCL27 CCNC CCNG1 CCNG2 CCNH CCT6B CD44 CD63 CDC42EP1 CDH18 CDH22 CDHR1 CDK5R2 CDK7 CDR2 CEMIP2 CEP112 CEP126 CEP41 CEP63 CFH CGA CHADL CHD2 CHGA CHI3L1 CHORDC1 CHRNB1 CHST2 CHST8 CIART CITED2 CKB CLASP2 CLDN12 CLDN5 CLIC4 CLIC6 CLIP4 CLK1 CLK4 CLP1 CNIH1 CNNM4 CNPY4 COL11A1 COL11A2 COL15A1 COL16A1 COL27A1 COL2A1 COL4A1 COL5A1 COL9A3 COLGALT1 COX15 COX7A1 CP CPLX4 CPNE3 CPNE7 CRABP1 CRNKL1 CROCC CRYM CSPG4 CTDSP2 CTPS2 CTTNBP2NL CTXN1 CWC22 CYRIB DACT3 DAP3 DBP DCAF15 DCP1A DDN DDX18 DDX21 DEDD2 DERL1 DEXI DHFR DHRS3 DHRS7 DIS3L DISP1 DLGAP3 DMAC2L DMPK DMXL2 DNAH6 DNLZ DNPH1 DOCK6 DOCK8 DOHH DPY19L1 DPY19L4 DRC3 DUSP1 DUSP4 DUSP7 DVL1 DYNC2I2 DYRK1B EAPP EBAG9 EBF4 ECE1 ECE2 ECEL1 ECI2 EDEM1 EDEM3 EEFSEC EEIG2 EFCC1 EFHC1 EFNA3 EHBP1L1 EIF2A EIF4E ELL ELN EME2 EMID1 EML5 ENG ENOPH1 ENTPD2 ENTPD5 EPC2 EPG5 EPM2AIP1 ERBB2 ERBIN ERC1 ERCC6 ERCC6L2 ERF ERLIN1 ERMARD ESRRA ESS2 ETV5 EXOC1 FABP4 FABP5 FAM107A FAM13A FAM169A FAM171A2 FAM171B FAM181B FAM222A FAM222B FAM81A FBRSL1 FBXL14 FBXL19 FBXO30 FBXO46 FCHO1 FERMT2 FERRY3 FIS1 FLACC1 FMO5 FOXB1 FRAT1 FRG1 FUT8 FUZ FXYD1 FZD3 FZD9 GABRB1 GAL GAL3ST3 GALNT9 GAREM1 GBE1 GEMIN2 GET1 GFRA1 GIT2 GJC2 GLE1 GLMN GLOD4 GMNN GNPDA1 GNS GOLM2 GOSR1 GP1BB GPAM GPATCH1 GPC1 GPR17 GPR173 GPRC5C GRAMD2B GRIN2B GRIN3B GRIP2 GRK4 GSG1L GTF2F2 GTF2H1 GTF2H3 GTF3C3 GTPBP2 GTPBP6 H1-2 H2AX HAPLN2 HAPLN4 HAUS1 HCFC2 HCN2 HCRT HDAC4 HDAC5 HDAC8 HEATR6 HECA HERC3 HGH1 HIGD1A HIRIP3 HLA-G HMGB3 HMGCS1 HOOK2 HPD HR HSD11B1L HSF4 HSPA13 HTR2C IBTK ID2 ID3 ID4 IDI1 IFITM10 IFNAR1 IFRD1 IFT80 IFT81 IFT88 IGFBP4 IGLON5 IGSF1 IGSF21 IL34 IL6R IL6ST IMPA1 INF2 INO80 INSIG1 INTS13 INTS2 IQGAP1 IQGAP2 IREB2 IRF2 IRF2BP1 IRF2BPL ISG15 ISLR2 ITGAE ITGAM ITPA ITPR2 JAG2 JOSD2 JUN JUND KATNIP KBTBD11 KCNC4 KCNIP2 KCNIP4 KCNJ3 KCNJ4 KCNN2 KCTD15 KDR KIAA1755 KIF26A KIF5B KIFC2 KISS1 KIZ KLF10 KLF13 KLF15 KLHDC10 KLHL21 KLHL24 KLHL26 KLHL36 KPNA2 KRABD3 KRT77 LAMA5 LAMC3 LAMP2 LAMP5 LATS1 LDHA LDLR LEMD2 LETMD1 LGALS3 LGI4 LIAS LIG4 LIMK2 LINGO2 LINS1 LITAF LMBRD2 LMO3 LRATD1 LRCH2 LRFN1 LRFN3 LRFN4 LRIF1 LRP12 LRPPRC LRRC4B LRRC56 LRRC57 LRRC8B LRRC8C LSG1 LSS LY6H LY9 LYPD1 MACROD1 MAFG MAGT1 MAP1B MAP1S MAP3K10 MAP4K2 MAP4K3 MAP9 MAPKAPK5 MARCHF8 MARCKS MATK MCCC2 MCM6 MCUB ME1 ME2 MED13 MED4 MED6 MEF2D MEST METRN MEX3C MEX3D MFSD12 MFSD8 MGAT5B MGLL MIA3 MICAL2 MICALL1 MID1IP1 MIDN MKNK1 MKNK2 MLC1 MMADHC MMP15 MMP17 MMRN1 MNAT1 MOCS2 MON1A MPPE1 MPPED1 MPST MRI1 MRPL1 MRPL14 MRPL22 MRPL34 MRPL39 MRPL54 MRPS34 MRPS35 MRRF MSMO1 MT1E MTA3 MTHFD2 MTRFR MVD MYH7 MYSM1 NAA38 NAB2 NAMPT NAPRT NAT14 NBEA NBN NCOA2 NDUFAF8 NECTIN3 NEK1 NEK9 NES NFE2L3 NFIC NGEF NGLY1 NINL NIPSNAP3A NKX2-1 NLN NME3 NOTCH1 NOTCH3 NOTUM NOVA1 NOVA2 NPAT NPL NPM1 NPY NR2F1 NR2F6 NR3C2 NRGN NRIP3 NSDHL NSMCE1 NT5C3A NT5DC3 NTSR2 NUDT19 NUDT5 NUFIP2 NUP155 NUP50 NUP58 NUP88 NWD1 NXF1 NXPH3 OBSCN ODAD4 ODR4 OLIG1 OPA1 OPLAH ORAI1 ORC2 OSBPL8 OSTM1 OXT P2RX6 PABPN1 PACSIN3 PAK1IP1 PALM PAN3 PANX2 PAQR3 PAQR6 PARN PCDHGC4 PCDHGC5 PCNP PCP4 PCSK1N PCYOX1L PDE1A PDIA2 PDK4 PDXP PDZRN4 PENK PEX5L PGAP1 PGM2 PGM2L1 PHF19 PHF23 PHLPP2 PHYHD1 PIGB PIGK PIK3R3 PIM2 PIM3 PIR PITPNM3 PITX2 PLA1A PLA2G6 PLAAT3 PLCG2 PLCH2 PLCXD3 PLEKHB1 PLEKHG1 PLEKHG3 PLEKHO2 PLIN3 PLOD2 PLPPR3 PLS3 PLXDC1 PMEPA1 PMPCB PNMA5 PNO1 PNOC PNRC1 PODXL2 POGK POMP POP7 POT1 PPAT PPIL4 PPP1R17 PPP1R1B PPP2R3A PPP3CC PPP4R2 PPP4R4 PPTC7 PRDM15 PRKD3 PRKDC PRMT3 PRR5 PRR7 PRRT1 PRTFDC1 PSMG3 PTBP2 PTCH1 PTGER1 PTP4A1 PTPDC1 PTPN4 PYGM QSER1 RAB40C RABEP2 RAD50 RADX RAI1 RALGAPA2 RAMP1 RAPH1 RARS1 RASA2 RASAL1 RASD1 RASD2 RASSF1 RBIS RBM14 RBM14-RBM4 RBM28 RBM3 RBM4B RBP1 RC3H2 RDH13 RECQL4 REEP6 RFX1 RFX5 RGCC RGMA RGS11 RGS2 RHBDL1 RHPN1 RIMOC1 RIOK1 RIOK3 RIT1 RLF RLIM RMDN1 RMND1 RNASE1 RND2 RNF144B RNF166 RNF208 RNF216 ROCK2 RPAP3 RPP25L RPRM RPS6KC1 RPS6KL1 RRAGC RRP8 RRS1 RSL24D1 RSRP1 RUNDC3B RYR1 S100A1 SACK1H SAE1 SAMD1 SAMD11 SAR1B SBK1 SBNO1 SCAF8 SCAND1 SCARF1 SCN1A SCN7A SCO1 SCRIB SCYL2 SDC4 SDSL SEC23IP SECISBP2L SELPLG SEMA4C SEMA6B SEMA6D SERPINB9 SERPINH1 SETD1B SGTB SH2B2 SH2D3C SH3BP5L SHANK1 SHANK3 SHC2 SHISAL1 SHROOM1 SIK1 SIPA1 SLC12A2 SLC15A2 SLC16A1 SLC17A5 SLC22A5 SLC25A18 SLC25A29 SLC25A46 SLC25A51 SLC25A6 SLC2A1 SLC2A4RG SLC33A2 SLC35A5 SLC35B4 SLC36A4 SLC37A3 SLC39A12 SLC39A6 SLC41A2 SLC43A2 SLC49A4 SLC66A1 SLC6A11 SLC6A15 SLC7A1 SLK SMARCAD1 SMC5 SMCR8 SMG7 SMIM14 SMIM19 SMO SNX11 SNX13 SNX21 SNX30 SNX4 SNX6 SNX8 SORBS2 SORCS2 SOWAHA SOX8 SPAG5 SPARC SPATA13 SPATA2 SPATA2L SPDYA SPHK2 SPIRE2 SPOUT1 SPPL2B SPRTN SPRYD7 SRBD1 SREBF1 SRF SRGAP1 SRPK1 SRSF2 SRSF4 SRSF6 SSBP4 SSC5D SSH1 SSH2 SSH3 SST STAM2 STAT3 STK4 STMN4 STON2 STRBP STRN STX2 SUGT1 SYNGR1 SYNGR3 SYNM TAC1 TAC3 TAF11 TAF13 TAF1A TAF1B TANGO6 TAOK1 TATDN1 TBC1D12 TBC1D5 TBKBP1 TBX3 TCOF1 TCTN3 TERT TET2 TEX10 TFRC THAP11 THBS3 THNSL1 THNSL2 TIGD1 TJAP1 TLE2 TMED7 TMEM121 TMEM132A TMEM151B TMEM158 TMEM161A TMEM161B TMEM176A TMEM179 TMEM215 TMEM237 TMEM240 TMEM33 TMEM41B TMEM59L TMEM87B TMLHE TMTC2 TNPO3 TNRC6B TOGARAM1 TOM1L1 TOP1 TP53I11 TP53INP2 TPGS1 TRABD TRAF1 TRAPPC5 TRH TRIM66 TRIM72 TRIR TRNP1 TRPC4 TRPM5 TRPT1 TSC22D3 TSC22D4 TSHR TSLIG3C TSPAN15 TSPAN6 TSPO TTBK2 TTC27 TTI1 TTYH1 TTYH3 TUT7 TXNDC9 TXNIP TXNL4B UBAP1L UBOX5 UBR1 UBR5 UCHL3 UCHL5 UEVLD UMPS UNC5B USP12 USP16 USP32 USP37 USP38 USP8 UVSSA VASN VCAN VEGFB VEZT VGF VIM VPS37D VSIR VSTM2B VSTM2L VWA1 VWA5A VWA5B2 VWA8 VWCE WASHC3 WASHC4 WDR12 WDR7 WFIKKN1 WNK3 XPC XPO4 XPOT YIF1B YIPF6 YPEL2 ZBED1 ZBED4 ZBTB4 ZBTB46 ZBTB7A ZBTB7B ZC3H6 ZDBF2 ZDHHC19 ZDHHC20 ZFAND2A ZFHX2 ZFP36L1 ZFP36L2 ZFPM2 ZMYM1 ZNF142 ZNF197 ZNF276 ZNF277 ZNF281 ZNF282 ZNF341 ZNF385A ZNF423 ZNF441 ZNF444 ZNF445 ZNF467 ZNF549 ZNF579 ZNF580 ZNF646 ZNF653 ZNF664 ZNF696 ZNF717 ZNF787 ZSWIM5 ZSWIM6 ZW10 ZXDB ZXDC
Column: pone.0058427.s001.xls-Hypothalamus_b-b_Hypothalamus

Paper: PMC3603966
